Gene lists read by software from the paper's tables and supplementary files (Rummagene). Names were converted to human gene symbols, whatever the organism studied; row order is not kept.

Genes (49): TGIF2, MBD1, E2F6, CDX2, BCL6, KLF4, NR5A1, STAT6, RUNX3, SNAI2, BHLHE22, POU2F1, ZEB2, NFATC2, MXI1, RXRA, THAP11, HHEX, ATF6, SOX9, ERG, FOXP2, ATF3, ZEB1, ZNF274, SMAD5, HSF1, NFKB2, ZNF639, HMBOX1, RFX5, NR2F6, KLF13, WT1, NR3C1, ZNF263, GATA4, FLI1, HBP1, NR2F2, ATF2, MNT, ZBTB7A, REL, HNF1A, BHLHE40, PAX6, FOXP1, GLI2
Column: 262_2025_4188_MOESM4_ESM.csv--gene; 262_2025_4188_MOESM4_ESM.csv--gene_1

Paper: PMC12511515
